Paper: PMC12816232
Gene lists read by software from the paper's tables and supplementary files (Rummagene). Names were converted to human gene symbols, whatever the organism studied; row order is not kept.

Column: DataSheet1.pdf-0-Symbol
Genes (35): ANLN, ANP32E, ASF1B, ASPM, ATAD2, ATAD5, AUNIP, AURKA, AURKB, BIRC5, BRCA2, BUB1, BUB1B, CBX5, CCNA2, CCNB1, CCNB2, CCNB3, CCNE2, CCNF, CD24, CD4, CDC20, CDC25C, CDC45, CDC6, CDCA2, CDCA3, CDCA5, CDCA8, CDK1, CDKN2C, CDKN2D, CDKN3, CDT1

Column: DataSheet1.pdf-1-Symbol
Genes (37): CENPA, CENPE, CENPF, CENPI, CENPK, CENPM, CENPN, CENPO, CENPU, CENPW, CEP55, CHAF1A, CIT, CKAP2, CLSPN, CSF2RB, CXCL12, DACT1, DBF4, DBF4B, DDX11, DEPDC1, DIAPH3, DLGAP5, DNMT1, DOCK2, DTL, DTYMK, E2F7, E2F8, ECT2, EDN1, EME1, EPGN, ESCO2, ESM1, ESPL1

Column: DataSheet1.pdf-2-Symbol
Genes (41): ETV5, EZH2, FANCA, FANCD2, FBXO5, FOXM1, GATA2, GINS3, GINS4, GOLGA8K, GPSM2, GRB14, GTSE1, HAUS8, HELLS, HJURP, HMGB2, HMGB3, HMGN2, IL11, INCENP, INHBA, IQGAP3, KIF11, KIF14, KIF15, KIF18A, KIF18B, KIF20A, KIF20B, KIF22, KIF23, KIF2C, KIF4A, KIFC1, KNTC1, KPNA2, LIG1, LMNB1, MAD2L1, SACK1D

Column: DataSheet1.pdf-3-Symbol
Genes (39): MCM2, MCM3, MCM5, MCM7, MIS18A, MKI67, MMS22L, MSH5, MXD3, MYBL2, NCAPD2, NCAPG, NCAPG2, NCAPH, NDC1, NDC80, NEDD9, NEK2, NES, NET1, NOG, NUF2, NUSAP1, ORC6, PBK, PDCD1LG2, PIF1, PKMYT1, PLK1, PLK4, PNP, POC1A, POLE, POU3F2, PRC1, PSMC3IP, PSRC1, PSTPIP1, PTGS2

Column: DataSheet1.pdf-4-Symbol
Genes (41): PTH1R, PTTG1, RACGAP1, RAD51, RAD54L, RANBP1, REEP4, RFC3, RGCC, RNASEH2A, RRM2, RTEL1, RTTN, SAPCD2, SERPINB7, SKA1, SKA3, SLX4, SMC2, SMC4, SOX9, SPAG5, SPC25, SPDL1, STIL, STMN1, TACC3, TCF19, TGFB2, TICRR, TK1, TMPO, TOP2A, TPX2, TRIP13, TROAP, TTK, UBE2C, UBE2S, UBE2T, UHRF1

Column: DataSheet1.pdf-5-Symbol
Genes (6): WDR62, WDR76, WNT4, XRCC2, ZWILCH, ZWINT
